Paper: PMC9745484 (part 20 of 24)
Source: Rummagene, which extracts columns of genes from supplementary tables. Genes are given as human symbols even where the study used another organism, and not in the table's order.

Column: JCSM-13-3106-s001.xlsx-Sheet1-cluster_13
Caption: and DLK1 and inhibitors of cell cycle (CDKN1C) implicating a satellite‐like cell population (Table **S2**)  Table S2. Enrichment of snSeq clusters  Click here for additional data file
Genes (1355): AADAT, ABAT, ABCA3, ABCB1, ABCC5, ABCC8, ABTB3, ACACB, ACAP3, ACMSD, ACOT11, ACSM6, ACTB, ACTC1, ACTL6B, ACTR1A, ACVR2B, ADAM22, ADAMTS19, ADAMTS20, ADAMTS5, ADAMTS7, ADARB2, ADCY1, ADCYAP1, ADD2, ADGRB3, ADGRG1, ADGRL3, ADRA1A, AFDN, AGAP1, AGBL3, AGBL4, AGO1, AGO4, AGPAT4, AGTPBP1, AIM2, AJAP1, AKAP6, AKAP7, ALAD, ALG5, AMPH, ANGPT2, ANK1, ANK3, ANKRD13D, ANKRD23, ANKRD26, ANKRD36C, ANKS1B, ANKUB1, AP3B2, APBA1, APBA2, APBB1, APC, APC2, APLP1, APP, ARFGEF3, ARHGAP20, ARHGAP21, ARHGAP32, ARHGAP33, ARHGAP6, ARHGEF10L, ARID1A, ARID1B, ARK2C, ARL15, ARMC2, ARNT2, ARRB1, ARSB, ARVCF, ASAP2, ASB18, ASIC1, ASIC2, ASRGL1, ASTN1, ASXL3, ATAD2B, ATCAY, ATL1, ATP11C, ATP1A3, ATP5MC2, ATP6V0A1, ATP8A1, ATP8A2, ATP8B1, ATP9A, ATPSCKMT, ATRNL1, AUTS2, B3GLCT, B4GALNT4, BAALC, BACH2, BAHCC1, BAIAP3, BASP1, BAZ2B, BBS1, BCL11A, BCL11B, BCL7A, BCOR, BCR, BICD1, BICDL1, BMPR2, BNC2, BRINP1, BRINP3, BRSK1, BRSK2, BSCL2, BSN, BTRC, C14orf132, C1QTNF7, C1orf21, C2CD5, C8orf34, C9orf85, CA10, CACHD1, CACNA1A, CACNA1B, CACNA1D, CACNA2D1, CACNA2D2, CACNB3, CACNG4, CACNG7, CADM1, CADM2, CADM3, CADPS, CALN1, CAMK1D, CAMK4, CAMKMT, CAMSAP1, CAMTA1, CAND2, CARM1, CARMIL3, CASK, CASKIN1, CASP3, CATSPERG, CAV3, CC2D2A, CCDC112, CCDC136, CCDC138, CCDC14, CCDC171, CCDC38, CCDC88A, CCDC92, CCND1, CCSER1, CD200, CD24, CDC14A, CDC42SE1, CDC7, CDH12, CDH2, CDH20, CDH4, CDH6, CDK6, CDKL5, CEACAM1, CELF3, CELF4, CELF5, CELSR2, CELSR3, CEMIP2, CENPV, CEP128, CEP170, CEP250, CEP97, CERS6, CFAP161, CFTR, CHD7, CHL1, CHN1, CHRNA7, CHST8, CKB, CLASP2, CLIP2, CLSTN1, CLTCL1, CLVS1, CLVS2, CMIP, CNKSR2, CNR1, CNTFR, CNTN1, CNTN2, CNTN5, CNTNAP2, CNTNAP5, COA1, COL10A1, COL4A2, COL6A1, COL6A3, COL9A3, COQ4, CORO1C, CORO2B, COTL1, COX11, CPE, CPEB2, CPEB3, CPLX1, CPLX2, CPT1C, CRABP1, CRACD, CRADD, CRB1, CREBL2, CRIM1, CRMP1, CROT, CSGALNACT1, CSMD1, CSMD2, CSMD3, CSRNP3, CTBP2, CTDSPL, CTIF, CTNNA2, CTNND2, CTPS2, CTSC, CTTNBP2, CUL4A, CUX1, CUX2, CXADR, CXXC4, CYFIP2, CYLD, CYYR1, D2HGDH, DAAM1, DAAM2, DACH1, DACH2, DCC, DCLK2, DCN, DCTN1, DCTN2, DCX, DDR1, DEGS2, DENND5B, DENND6B, DGKI, DHX38, DHX40, DHX57, DIP2C, DIS3L2, DISP3, DKK2, DLG3, DLGAP2, DLGAP4, DLL1, DLL3, DNAAF9, DNAJC6, DNER, DNMT3B, DOCK3, DOCK4, DOCK9, DOK6, DPF1, DPF3, DPP10, DPP6, DPYD, DPYSL2, DPYSL3, DPYSL4, DPYSL5, DRAXIN, DRC8, DRD2, DSCAM, DST, DTD1, DTNA, DTNB, DUOX1, DUSP8, DYNC1H1, DYNC1I2, DYNC1LI1, DZIP1, EBF1, EBF2, EBF3, EBF4, ECEL1, EDA, EDIL3, EFNB2, EFR3B, EHBP1, EIF2AK3, EIF4E2, EIPR1, ELAPOR2, ELAVL2, ELAVL3, ELAVL4, ELF2, EML5, EML6, EMSY, ENAH, ENO4, ENOX1, ENTREP2, EPB41, EPB41L1, EPB41L4A, EPB41L4B, EPHA3, EPHA6, EPHB1, ERBB4, ERC2, ERI2, ESR2, ESRRG, EVL, EXOC5, EXOC7, EXTL3, EYA1, EZH2, FAF1, FAM117B, FAM13C, FAM168A, FAM169A, FAM171A1, FAM219A, FAM227A, FAM78B, FAP, FAT4, FAXC, FBXL20, FBXW8, FEZ1, FGD4, FGD6, FGF12, FGF13, FGF14, FGF9, FGFR2, FHIT, FHOD3, FIGN, FIGNL2, FKBP14, FLNB, FMN2, FMNL2, FNBP1L, FOXN2, FOXN3, FRMD3, FRMD4A, FRMD4B, FRMD5, FRMPD3, FRMPD4, FSIP2, FSTL4, FSTL5, FTL, FUT9, FXN, FYN, FZD3, GABRB3, GABRG3, GAD1, GAD2, GALNT13, GALNT14, GALNT8, GALNTL6, GAP43, GAS2, GBE1, GDAP1, GDF11, GDPD1, GFOD2, GFRA1, GJB7, GLIS3, GLRA1, GLRA2, GNAO1, GNAQ, GNG2, GNG4, GNPTAB, GOLGA4, GOLGA6L7, GOLGA8A, GPC2, GPHN, GPM6A, GPR137C, GPR158, GPR161, GPR19, GPR39, GPR82, GREB1, GREB1L, GREM2, GRIA1, GRIA2, GRIA4, GRID2, GRIK2, GRIK3, GRIN2D, GRIP1, GRIPAP1, GRK4, GRM3, GRM5, GSK3B, GSTCD, GSTK1, H2AC6, H4C3, HACD3, HDAC2, HDGFL3, HECTD4, HECW1, HERC1, HERC2, HES1, HES6, HFM1, HHIP, HIP1R, HIPK2, HMCN1, HMGCR, HMGN3, HOOK2, HOXA10, HOXA3, HOXA9, HOXB3, HOXB4, HOXB5, HOXB6, HOXB7, HOXB8, HOXB9, HOXC10, HOXC4, HOXC6, HOXC8, HOXC9, HOXD10, HOXD3, HS3ST2, HS3ST5, HSD11B2, HSD17B4, HSPA12A, HUNK, ID3, IDH2, IDI1, IFT27, IGDCC3, IGF1R, IGF2BP2, IGF2BP3, IGFBP2, IGFBPL1, IGLON5, IGSF3, IGSF9, IL3RA, IL7, INA, INIP, INPP5F, INSYN2A, IQCJ-SCHIP1, IQSEC1, IQSEC3, IRX2, ISL1, ITGB8, JAKMIP2, JAM3, JPH3, JPH4, JPT1, KALRN, KAT2B, KATNAL1, KAZN, KCNB2, KCND2, KCNH1, KCNH7, KCNH8, KCNIP1, KCNK10, KCNMB4, KCNN1, KCNN3, KCNQ2, KCNQ3, KCTD1, KCTD16, KCTD8, KDM1A, KDM5B, KDM6B, KHDC1, KHDRBS2, KHDRBS3, KIAA0319L, KIAA0408, KIAA1549, KIAA1549L, KIAA1958, KIDINS220, KIF1A, KIF1B, KIF21A, KIF21B, KIF26B, KIF3A, KIF3C, KIF5A, KIF5C, KLC1, KLF12, KLHDC8A, KLHL1, KLHL13, KLHL24, KLHL29, KLHL32, KLHL35, KLHL7, KMT2A, KMT2E, KSR2, KYAT1, L1CAM, L2HGDH, L3MBTL1, LAMP5, LAS1L, LBR, LCORL, LCP2, LEF1, LEPROTL1, LETMD1, LHFPL3, LHFPL4, LHX1, LIG3, LIMD2, LIN28B, LIN52, LIN7A, LINGO1, LINGO2, LMBR1L, LMNB1, LMTK3, LMX1B, LPAR2, LRCH2, LRFN2, LRP1B, LRP2BP, LRP8, LRRC28, LRRC49, LRRC4C, LRRC7, LRRC8B, LRRC8D, LRRIQ1, LRRN1, LRRTM1, LRRTM4, LSAMP, LTBP1, LUC7L, LUZP2, LYPD1, LZTS1, MACO1, MACROH2A2, MAD1L1, MADD, MAGI3, MAML3, MAP1B, MAP2, MAP2K5, MAP3K13, MAP3K9, MAP6, MAPK10, MAPK4, MAPK8, MAPK8IP2, MAPRE2, MAPRE3, MAPT, MARCHF1, MARCHF11, MARCHF4, MARK1, MAST1, MATCAP1, MBNL1, MBNL2, MCF2L, MDGA1, MDGA2, ME3, MEGF9, MEIS1, MEIS2, MEIS3, MEOX2, MEX3A, MFHAS1, MFSD6, MGAT4C, MGAT5B, MICAL1, MICAL3, MKRN3, MLLT11, MLLT3, MMP17, MMS22L, MOXD1, MPP2, MPP3, MPPED2, MRNIP, MSI1, MSI2, MSRA, MTCL2, MTCL3, MTF2, MTFR1, MTHFD2, MTMR7, MTOR, MTUS2, MVB12B, MXI1, MYCBP2, MYEF2, MYH3, MYL12A, MYL9, MYO16, MYO18A, MYO1B, MYO1D, MYO5A, MYO5B, MYO6, MYO9B, MYRFL, MYT1, MYT1L, NAA25, NALF1, NARF, NAV1, NAV2, NBEA, NCALD, NCAM1, NCAN, NCAPG, NCKAP5, NDRG4, NDST3, NDST4, NECTIN1, NEDD4L, NEFL, NEFM, NEGR1, NEK3, NELFA, NELL1, NELL2, NETO1, NETO2, NEXN, NFASC, NIN, NIPSNAP1, NKAIN1, NKAIN2, NKAIN3, NLGN1, NLGN2, NLGN4X, NME3, NMNAT2, NMNAT3, NMUR2, NOL4, NOL4L, NOVA1, NOVA2, NPAS3, NPHP4, NPHS1, NPTX2, NR2C1, NR2F1, NR6A1, NRCAM, NRG1, NRG2, NRG3, NRN1, NRXN1, NRXN2, NRXN3, NSD1, NSD2, NSD3, NSG1, NSG2, NSUN6, NT5DC1, NTM, NTN1, NTN4, NTRK3, NUAK1, NUP210L, NXPH1, OCIAD2, OGA, OLFM1, OLFM3, OMG, ONECUT1, ONECUT2, ONECUT3, OPRM1, ORC4, OSBP2, OTUD7A, P2RX3, PAAF1, PAFAH1B1, PAFAH1B3, PAK1, PAK3, PAK5, PALS2, PAPSS2, PARD6G, PAX2, PAX8, PBX1, PBX3, PBX4, PCBD2, PCBP4, PCDH11X, PCDH11Y, PCDH15, PCDH17, PCDH9, PCDHA10, PCDHA9, PCDHB16, PCDHB2, PCLO, PCSK1N, PCSK2, PCSK5, PDE10A, PDE1A, PDE3B, PDE4B, PDE4DIP, PDE9A, PDZD4, PDZRN3, PDZRN4, PEAK1, PELI2, PEX5L, PGAP1, PGD, PGM2L1, PGP, PHACTR1, PHACTR3, PHACTR4, PHC1, PHC2, PHF14, PHF21B, PHF6, PHIP, PHYHIPL, PI4KA, PID1, PIK3C2B, PIK3R1, PIK3R3, PIP4K2A, PITPNC1, PKIA, PLCB1, PLCH1, PLCL1, PLCL2, PLD1, PLEKHA5, PLEKHA6, PLEKHA8, PLEKHG5, PLEKHH1, PLEKHO1, PLPPR1, PLPPR3, PLS1, PLXNA1, PLXNA2, PLXNA4, PLXNB1, PODXL2, POMT1, PON2, POU2F1, POU2F2, POU3F3, POU4F1, POU6F2, PPFIA2, PPFIA3, PPIP5K2, PPM1E, PPM1K, PPM1L, PPP2R2C, PRAG1, PRICKLE2, PRIM2, PRKAR1B, PRKAR2B, PRKCA, PRKX, PRMT8, PROX1, PRRT2, PRSS12, PRTFDC1, PRTG, PSD2, PSD3, PSMG4, PTBP2, PTCH1, PTCHD4, PTGR1, PTK7, PTMS, PTPN12, PTPN4, PTPN5, PTPRD, PTPRE, PTPRF, PTPRJ, PTPRN2, PTPRO, PTPRS, PTPRZ1, PTTG1IP, PXYLP1, R3HDM2, RAB11FIP3, RAB11FIP4, RAB30, RAB3C, RAB6B, RAI1, RALGAPA2, RALGDS, RALGPS1, RAP1A, RAP1GAP2, RAPGEF2, RAPGEF5, RAPGEF6, RARB, RASAL2, RASGEF1B, RASGRF2, RBFOX1, RBFOX3, RBKS, RBP2, RCAN2, RCOR2, REC8, REEP1, REEP2, RELN, REPS2, RERE, RERG, RFX3, RFX4, RFX7, RGMB, RGS12, RGS17, RGS7, RHBDL3, RHOBTB1, RHOBTB3, RHOU, RIC3, RIMBP2, RIMS1, RIMS2, RND3, RNF130, RNF157, RNF24, RNF38, RNF44, RNFT2, RNGTT, ROBO1, ROBO2, ROBO3, ROR1, RORB, RPRD2, RPS6KA3, RPS6KL1, RSU1, RTF1, RTN1, RTN4RL1, RUNDC3B, RUNX1T1, RUSC1, RYR3, SACS, SALL3, SAMD14, SAMD5, SANBR, SAP30, SARM1, SBK1, SCAMP5, SCD5, SCFD1, SCFD2, SCG3, SCG5, SCLT1, SCML2, SCML4, SCN2A, SCN3A, SCN3B, SCN8A, SCN9A, SCRT1, SCRT2, SCUBE3, SDK1, SDK2, SEMA3E, SEMA5B, SEMA6A, SEMA6D, SENP7, SEPTIN3, SEPTIN6, SETBP1, SEZ6L2, SFXN2, SGCE, SGCG, SGIP1, SH2B2, SH2D3C, SH3BGRL2, SH3BP4, SH3GL3, SH3RF3, SHANK2, SHC2, SHC3, SHC4, SHF, SINHCAF, SIPA1L2, SKA2, SKOR1, SLAIN1, SLC13A3, SLC16A2, SLC16A4, SLC17A6, SLC18A1, SLC1A1, SLC1A2, SLC1A4, SLC1A6, SLC22A17, SLC23A2, SLC24A4, SLC24A5, SLC25A21, SLC35F1, SLC35F3, SLC37A1, SLC39A6, SLC44A5, SLC4A7, SLC4A8, SLC6A1, SLC6A15, SLC6A5, SLC7A11, SLC8A1, SLC9B2, SLCO3A1, SLCO5A1, SLCO6A1, SLF2, SLIT1, SLIT2, SLK, SLX4IP, SMARCA2, SMARCA4, SMARCC1, SMARCD1, SMC6, SMOC1, SMPD3, SMUG1, SNAP25, SNAP91, SNRK, SNRPN, SNTB2, SNTG1, SNX14, SNX19, SNX30, SNX32, SOBP, SORBS2, SORCS2, SORCS3, SOX11, SOX4, SOX5, SPATA13, SPATA7, SPDYE3, SPECC1, SPIN3, SPINK5, SPIRE2, SPNS2, SPOCK1, SPOCK2, SPOCK3, SPSB4, SPTBN2, SRCIN1, SRGAP3, SRRM3, SRRM4, SRSF2, SSBP3, SSH2, ST18, ST3GAL6, ST6GAL2, ST7, ST8SIA1, ST8SIA2, ST8SIA3, ST8SIA4, STAG3, STAT4, STK39, STMN1, STMN2, STMN3, STMN4, STON2, STOX2, STRBP, STS, STXBP5L, SULT4A1, SUMF1, SUN2, SV2C, SVOP, SYCP2, SYN3, SYNE2, SYNJ1, SYP, SYT1, SYT11, SYT14, SYT16, SYT2, SYT4, SYT5, TACC2, TACR1, TAF4, TAFA1, TAFA2, TAFA5, TAGLN3, TARBP1, TBC1D1, TBC1D9, TBX1, TCERG1L, TCF12, TDRP, TEAD1, TENM2, TENM3, TENM4, TES, TET3, TFAP2A, TFAP2B, TGFB2, THSD7A, THSD7B, TIA1, TIAM1, TIAM2, TLE4, TLL2, TM6SF1, TMEFF1, TMEFF2, TMEM132A, TMEM132B, TMEM151B, TMEM163, TMEM169, TMEM178A, TMEM178B, TMEM196, TMEM39B, TMEM59L, TMTC2, TMTC4, TNFRSF21, TNFRSF25, TNRC6C, TOX, TOX2, TOX3, TP53BP1, TP53I11, TP53TG5, TPD52, TRIM2, TRIM24, TRIM36, TRIM67, TRIM71, TRIM8, TRMT9B, TRPC1, TRPC4, TSHZ1, TSHZ2, TSPAN11, TSPAN13, TSPAN18, TSPAN5, TSPAN7, TSPAN9, TSPOAP1, TTBK1, TTC13, TTC3, TTC39C, TTLL7, TTN, TUBA1A, TUBB2A, TUBB2B, TUBB3, TXNDC16, UBE2O, UBE2QL1, UBE3A, UBE3D, UCHL1, UCK2, ULK1, UNC13A, UNC13C, UNC79, UNC80, UNCX, USP25, USP46, USP49, USP9Y, UXS1, VANGL2, VAT1L, VAV2, VAV3, VEZT, VOPP1, VPS9D1, VSTM2L, VWC2, WASF1, WDHD1, WDR12, WDR17, WNK2, WNK3, WNT5B, WSCD2, XKR4, XKR7, XNDC1N, XPR1, YPEL1, ZBTB16, ZBTB7C, ZC3H12B, ZC3H12C, ZC4H2, ZDHHC11, ZEB1, ZFHX3, ZHX3, ZIC4, ZMIZ1, ZMYND8, ZNF124, ZNF195, ZNF226, ZNF254, ZNF280D, ZNF292, ZNF33B, ZNF362, ZNF423, ZNF433, ZNF439, ZNF483, ZNF532, ZNF536, ZNF552, ZNF608, ZNF610, ZNF618, ZNF66, ZNF675, ZNF69, ZNF704, ZNF711, ZNF737, ZNF738, ZNF793, ZNF804A, ZNF804B, ZNF821, ZNF827, ZNF892, ZNRF3, ZPBP, ZSCAN2, ZSCAN26, ZSCAN9, ZSWIM5, ZSWIM6

Column: JCSM-13-3106-s001.xlsx-Sheet1-name_13
Caption: and DLK1 and inhibitors of cell cycle (CDKN1C) implicating a satellite‐like cell population (Table **S2**)  Table S2. Enrichment of snSeq clusters  Click here for additional data file
Genes (1353): AADAT, ABAT, ABCA3, ABCB1, ABCC5, ABCC8, ABTB3, ACACB, ACAP3, ACMSD, ACOT11, ACSM6, ACTB, ACTC1, ACTL6B, ACTR1A, ACVR2B, ADAM22, ADAMTS19, ADAMTS20, ADAMTS5, ADAMTS7, ADARB2, ADCY1, ADCYAP1, ADD2, ADGRB3, ADGRG1, ADGRL3, ADRA1A, AFDN, AGAP1, AGBL3, AGBL4, AGO1, AGO4, AGPAT4, AGTPBP1, AIM2, AJAP1, AKAP6, AKAP7, ALAD, ALG5, AMPH, ANGPT2, ANK1, ANK3, ANKRD13D, ANKRD23, ANKRD26, ANKRD36C, ANKS1B, ANKUB1, AP3B2, APBA1, APBA2, APBB1, APC, APC2, APLP1, APP, ARFGEF3, ARHGAP20, ARHGAP21, ARHGAP32, ARHGAP33, ARHGAP6, ARHGEF10L, ARID1A, ARID1B, ARK2C, ARL15, ARMC2, ARNT2, ARRB1, ARSB, ARVCF, ASAP2, ASB18, ASIC1, ASIC2, ASRGL1, ASTN1, ASXL3, ATAD2B, ATCAY, ATL1, ATP11C, ATP1A3, ATP5MC2, ATP6V0A1, ATP8A1, ATP8A2, ATP8B1, ATP9A, ATPSCKMT, ATRNL1, AUTS2, B3GLCT, B4GALNT4, BAALC, BACH2, BAHCC1, BAIAP3, BASP1, BAZ2B, BBS1, BCL11A, BCL11B, BCL7A, BCOR, BCR, BICD1, BICDL1, BMPR2, BNC2, BRINP1, BRINP3, BRSK1, BRSK2, BSCL2, BSN, BTRC, C14orf132, C1QTNF7, C1orf21, C2CD5, C8orf34, C9orf85, CA10, CACHD1, CACNA1A, CACNA1B, CACNA1D, CACNA2D1, CACNA2D2, CACNB3, CACNG4, CACNG7, CADM1, CADM2, CADM3, CADPS, CALN1, CAMK1D, CAMK4, CAMKMT, CAMSAP1, CAMTA1, CAND2, CARM1, CARMIL3, CASK, CASKIN1, CASP3, CATSPERG, CAV3, CC2D2A, CCDC112, CCDC136, CCDC138, CCDC14, CCDC171, CCDC38, CCDC88A, CCDC92, CCND1, CCSER1, CD200, CD24, CDC14A, CDC42SE1, CDC7, CDH12, CDH2, CDH20, CDH4, CDH6, CDK6, CDKL5, CEACAM1, CELF3, CELF4, CELF5, CELSR2, CELSR3, CEMIP2, CENPV, CEP128, CEP170, CEP250, CEP97, CERS6, CFAP161, CFTR, CHD7, CHL1, CHN1, CHRNA7, CHST8, CKB, CLASP2, CLIP2, CLSTN1, CLTCL1, CLVS1, CLVS2, CMIP, CNKSR2, CNR1, CNTFR, CNTN1, CNTN2, CNTN5, CNTNAP2, CNTNAP5, COA1, COL10A1, COL4A2, COL6A1, COL6A3, COL9A3, COQ4, CORO1C, CORO2B, COTL1, COX11, CPE, CPEB2, CPEB3, CPLX1, CPLX2, CPT1C, CRABP1, CRACD, CRADD, CRB1, CREBL2, CRIM1, CRMP1, CROT, CSGALNACT1, CSMD1, CSMD2, CSMD3, CSRNP3, CTBP2, CTDSPL, CTIF, CTNNA2, CTNND2, CTPS2, CTSC, CTTNBP2, CUL4A, CUX1, CUX2, CXADR, CXXC4, CYFIP2, CYLD, CYYR1, D2HGDH, DAAM1, DAAM2, DACH1, DACH2, DCC, DCLK2, DCN, DCTN1, DCTN2, DCX, DDR1, DEGS2, DENND5B, DENND6B, DGKI, DHX38, DHX40, DHX57, DIP2C, DIS3L2, DISP3, DKK2, DLG3, DLGAP2, DLGAP4, DLL1, DLL3, DNAAF9, DNAJC6, DNER, DNMT3B, DOCK3, DOCK4, DOCK9, DOK6, DPF1, DPF3, DPP10, DPP6, DPYD, DPYSL2, DPYSL3, DPYSL4, DPYSL5, DRAXIN, DRC8, DRD2, DSCAM, DST, DTD1, DTNA, DTNB, DUOX1, DUSP8, DYNC1H1, DYNC1I2, DYNC1LI1, DZIP1, EBF1, EBF2, EBF3, EBF4, ECEL1, EDA, EDIL3, EFNB2, EFR3B, EHBP1, EIF2AK3, EIF4E2, EIPR1, ELAPOR2, ELAVL2, ELAVL3, ELAVL4, ELF2, EML5, EML6, EMSY, ENAH, ENO4, ENOX1, ENTREP2, EPB41, EPB41L1, EPB41L4A, EPB41L4B, EPHA3, EPHA6, EPHB1, ERBB4, ERC2, ERI2, ESR2, ESRRG, EVL, EXOC5, EXOC7, EXTL3, EYA1, EZH2, FAF1, FAM117B, FAM13C, FAM168A, FAM169A, FAM171A1, FAM219A, FAM227A, FAM78B, FAP, FAT4, FAXC, FBXL20, FBXW8, FEZ1, FGD4, FGD6, FGF12, FGF13, FGF14, FGF9, FGFR2, FHIT, FHOD3, FIGN, FIGNL2, FKBP14, FLNB, FMN2, FMNL2, FNBP1L, FOXN2, FOXN3, FRMD3, FRMD4A, FRMD4B, FRMD5, FRMPD3, FRMPD4, FSIP2, FSTL4, FSTL5, FTL, FUT9, FXN, FYN, FZD3, GABRB3, GABRG3, GAD1, GAD2, GALNT13, GALNT14, GALNT8, GALNTL6, GAP43, GAS2, GBE1, GDAP1, GDF11, GDPD1, GFOD2, GFRA1, GJB7, GLIS3, GLRA1, GLRA2, GNAO1, GNAQ, GNG2, GNG4, GNPTAB, GOLGA4, GOLGA6L7, GOLGA8A, GPC2, GPHN, GPM6A, GPR137C, GPR158, GPR161, GPR19, GPR39, GPR82, GREB1, GREB1L, GREM2, GRIA1, GRIA2, GRIA4, GRID2, GRIK2, GRIK3, GRIN2D, GRIP1, GRIPAP1, GRK4, GRM3, GRM5, GSK3B, GSTCD, GSTK1, H2AC6, H4C3, HACD3, HDAC2, HDGFL3, HECTD4, HECW1, HERC1, HERC2, HES1, HES6, HFM1, HHIP, HIP1R, HIPK2, HMCN1, HMGCR, HMGN3, HOOK2, HOXA10, HOXA3, HOXA9, HOXB3, HOXB4, HOXB5, HOXB6, HOXB7, HOXB8, HOXB9, HOXC10, HOXC4, HOXC6, HOXC8, HOXC9, HOXD10, HOXD3, HS3ST2, HS3ST5, HSD11B2, HSD17B4, HSPA12A, HUNK, ID3, IDH2, IDI1, IFT27, IGDCC3, IGF1R, IGF2BP2, IGF2BP3, IGFBP2, IGFBPL1, IGLON5, IGSF3, IGSF9, IL3RA, IL7, INA, INIP, INPP5F, INSYN2A, IQCJ-SCHIP1, IQSEC1, IQSEC3, IRX2, ISL1, ITGB8, JAKMIP2, JAM3, JPH3, JPH4, JPT1, KALRN, KAT2B, KATNAL1, KAZN, KCNB2, KCND2, KCNH1, KCNH7, KCNH8, KCNIP1, KCNK10, KCNMB4, KCNN1, KCNN3, KCNQ2, KCNQ3, KCTD1, KCTD16, KCTD8, KDM1A, KDM5B, KDM6B, KHDC1, KHDRBS2, KHDRBS3, KIAA0319L, KIAA0408, KIAA1549, KIAA1549L, KIAA1958, KIDINS220, KIF1A, KIF1B, KIF21A, KIF21B, KIF26B, KIF3A, KIF3C, KIF5A, KIF5C, KLC1, KLF12, KLHDC8A, KLHL1, KLHL13, KLHL24, KLHL29, KLHL32, KLHL35, KLHL7, KMT2A, KMT2E, KSR2, KYAT1, L1CAM, L2HGDH, L3MBTL1, LAMP5, LAS1L, LBR, LCORL, LCP2, LEF1, LEPROTL1, LETMD1, LHFPL3, LHFPL4, LHX1, LIG3, LIMD2, LIN28B, LIN52, LIN7A, LINGO1, LINGO2, LMBR1L, LMNB1, LMTK3, LMX1B, LPAR2, LRCH2, LRFN2, LRP1B, LRP2BP, LRP8, LRRC28, LRRC49, LRRC4C, LRRC7, LRRC8B, LRRC8D, LRRIQ1, LRRN1, LRRTM1, LRRTM4, LSAMP, LTBP1, LUC7L, LUZP2, LYPD1, LZTS1, MACO1, MACROH2A2, MAD1L1, MADD, MAGI3, MAML3, MAP1B, MAP2, MAP2K5, MAP3K13, MAP3K9, MAP6, MAPK10, MAPK4, MAPK8, MAPK8IP2, MAPRE2, MAPRE3, MAPT, MARCHF1, MARCHF11, MARCHF4, MARK1, MAST1, MATCAP1, MBNL1, MBNL2, MCF2L, MDGA1, MDGA2, ME3, MEGF9, MEIS1, MEIS2, MEIS3, MEOX2, MEX3A, MFHAS1, MFSD6, MGAT4C, MGAT5B, MICAL1, MICAL3, MKRN3, MLLT11, MLLT3, MMP17, MMS22L, MOXD1, MPP2, MPP3, MPPED2, MRNIP, MSI1, MSI2, MSRA, MTCL2, MTCL3, MTF2, MTFR1, MTHFD2, MTMR7, MTOR, MTUS2, MVB12B, MXI1, MYCBP2, MYEF2, MYH3, MYL12A, MYL9, MYO16, MYO18A, MYO1B, MYO1D, MYO5A, MYO5B, MYO6, MYO9B, MYRFL, MYT1, MYT1L, NAA25, NALF1, NARF, NAV1, NAV2, NBEA, NCALD, NCAM1, NCAN, NCAPG, NCKAP5, NDRG4, NDST3, NDST4, NECTIN1, NEDD4L, NEFL, NEFM, NEGR1, NEK3, NELFA, NELL1, NELL2, NETO1, NETO2, NEXN, NFASC, NIN, NIPSNAP1, NKAIN1, NKAIN2, NKAIN3, NLGN1, NLGN2, NLGN4X, NME3, NMNAT2, NMNAT3, NMUR2, NOL4, NOL4L, NOVA1, NOVA2, NPAS3, NPHP4, NPHS1, NPTX2, NR2C1, NR2F1, NR6A1, NRCAM, NRG1, NRG2, NRG3, NRN1, NRXN1, NRXN2, NRXN3, NSD1, NSD2, NSD3, NSG1, NSG2, NSUN6, NT5DC1, NTM, NTN1, NTN4, NTRK3, NUAK1, NUP210L, NXPH1, OCIAD2, OGA, OLFM1, OLFM3, OMG, ONECUT1, ONECUT2, ONECUT3, OPRM1, ORC4, OSBP2, OTUD7A, P2RX3, PAAF1, PAFAH1B1, PAFAH1B3, PAK1, PAK3, PAK5, PAPSS2, PARD6G, PAX2, PAX8, PBX1, PBX3, PBX4, PCBD2, PCBP4, PCDH11X, PCDH11Y, PCDH15, PCDH17, PCDH9, PCDHA10, PCDHA9, PCDHB16, PCDHB2, PCLO, PCSK1N, PCSK2, PCSK5, PDE10A, PDE1A, PDE3B, PDE4B, PDE4DIP, PDE9A, PDZD4, PDZRN3, PDZRN4, PEAK1, PELI2, PEX5L, PGAP1, PGD, PGM2L1, PGP, PHACTR1, PHACTR3, PHACTR4, PHC1, PHC2, PHF14, PHF21B, PHF6, PHIP, PHYHIPL, PI4KA, PID1, PIK3C2B, PIK3R1, PIK3R3, PIP4K2A, PITPNC1, PKIA, PLCB1, PLCH1, PLCL1, PLCL2, PLD1, PLEKHA5, PLEKHA6, PLEKHA8, PLEKHG5, PLEKHH1, PLEKHO1, PLPPR1, PLPPR3, PLS1, PLXNA1, PLXNA2, PLXNA4, PLXNB1, PODXL2, POMT1, PON2, POU2F1, POU2F2, POU3F3, POU4F1, POU6F2, PPFIA2, PPFIA3, PPIP5K2, PPM1E, PPM1K, PPM1L, PPP2R2C, PRAG1, PRICKLE2, PRIM2, PRKAR1B, PRKAR2B, PRKCA, PRKX, PRMT8, PROX1, PRRT2, PRSS12, PRTFDC1, PRTG, PSD2, PSD3, PSMG4, PTBP2, PTCH1, PTCHD4, PTGR1, PTK7, PTMS, PTPN12, PTPN4, PTPN5, PTPRD, PTPRE, PTPRF, PTPRJ, PTPRN2, PTPRO, PTPRS, PTPRZ1, PTTG1IP, PXYLP1, R3HDM2, RAB11FIP3, RAB11FIP4, RAB30, RAB3C, RAB6B, RAI1, RALGAPA2, RALGDS, RALGPS1, RAP1A, RAP1GAP2, RAPGEF2, RAPGEF5, RAPGEF6, RARB, RASAL2, RASGEF1B, RASGRF2, RBFOX1, RBFOX3, RBKS, RBP2, RCAN2, RCOR2, REC8, REEP1, REEP2, RELN, REPS2, RERE, RERG, RFLNA, RFX3, RFX4, RFX7, RGMB, RGS12, RGS17, RGS7, RHBDL3, RHOBTB1, RHOBTB3, RHOU, RIC3, RIMBP2, RIMS1, RIMS2, RND3, RNF130, RNF157, RNF24, RNF38, RNF44, RNFT2, RNGTT, ROBO1, ROBO2, ROBO3, ROR1, RORB, RPRD2, RPS6KA3, RPS6KL1, RSU1, RTF1, RTN1, RTN4RL1, RUNDC3B, RUNX1T1, RUSC1, RYR3, SACS, SALL3, SAMD14, SAMD5, SANBR, SAP30, SARM1, SBK1, SCAMP5, SCD5, SCFD1, SCFD2, SCG3, SCG5, SCLT1, SCML2, SCML4, SCN2A, SCN3A, SCN3B, SCN8A, SCN9A, SCRT1, SCRT2, SCUBE3, SDK1, SDK2, SEMA3E, SEMA5B, SEMA6A, SEMA6D, SENP7, SEPTIN3, SEPTIN6, SETBP1, SEZ6L2, SFXN2, SGCE, SGCG, SGIP1, SH2B2, SH2D3C, SH3BGRL2, SH3BP4, SH3GL3, SH3RF3, SHANK2, SHC2, SHC3, SHC4, SHF, SINHCAF, SIPA1L2, SKA2, SKOR1, SLAIN1, SLC13A3, SLC16A2, SLC16A4, SLC17A6, SLC18A1, SLC1A1, SLC1A2, SLC1A4, SLC1A6, SLC22A17, SLC23A2, SLC24A4, SLC24A5, SLC25A21, SLC35F1, SLC35F3, SLC37A1, SLC39A6, SLC44A5, SLC4A7, SLC4A8, SLC6A1, SLC6A15, SLC6A5, SLC7A11, SLC8A1, SLC9B2, SLCO3A1, SLCO5A1, SLCO6A1, SLF2, SLIT1, SLIT2, SLK, SLX4IP, SMARCA2, SMARCA4, SMARCC1, SMARCD1, SMC6, SMOC1, SMPD3, SMUG1, SNAP25, SNAP91, SNRK, SNRPN, SNTB2, SNTG1, SNX14, SNX19, SNX30, SNX32, SOBP, SORBS2, SORCS2, SORCS3, SOX11, SOX4, SOX5, SPATA13, SPATA7, SPDYE3, SPECC1, SPIN3, SPINK5, SPIRE2, SPNS2, SPOCK1, SPOCK2, SPOCK3, SPSB4, SPTBN2, SRCIN1, SRGAP3, SRRM3, SRRM4, SRSF2, SSBP3, SSH2, ST18, ST3GAL6, ST6GAL2, ST7, ST8SIA1, ST8SIA2, ST8SIA3, ST8SIA4, STAG3, STAT4, STK39, STMN1, STMN2, STMN3, STMN4, STON2, STOX2, STRBP, STS, STXBP5L, SULT4A1, SUMF1, SUN2, SV2C, SVOP, SYCP2, SYN3, SYNE2, SYNJ1, SYP, SYT1, SYT11, SYT14, SYT16, SYT2, SYT4, SYT5, TACC2, TACR1, TAF4, TAFA1, TAFA2, TAFA5, TAGLN3, TARBP1, TBC1D1, TBC1D9, TBX1, TCERG1L, TCF12, TDRP, TEAD1, TENM2, TENM3, TENM4, TES, TET3, TFAP2A, TFAP2B, TGFB2, THSD7A, THSD7B, TIA1, TIAM1, TIAM2, TLE4, TLL2, TM6SF1, TMEFF1, TMEFF2, TMEM132A, TMEM132B, TMEM151B, TMEM163, TMEM169, TMEM178A, TMEM178B, TMEM196, TMEM39B, TMEM59L, TMTC2, TMTC4, TNFRSF21, TNFRSF25, TNRC6C, TOX, TOX2, TOX3, TP53BP1, TP53I11, TP53TG5, TPD52, TRIM2, TRIM24, TRIM36, TRIM67, TRIM71, TRIM8, TRMT9B, TRPC1, TRPC4, TSHZ1, TSHZ2, TSPAN11, TSPAN13, TSPAN18, TSPAN5, TSPAN7, TSPAN9, TSPOAP1, TTBK1, TTC13, TTC3, TTC39C, TTLL7, TTN, TUBA1A, TUBB2A, TUBB2B, TUBB3, TXNDC16, UBE2O, UBE2QL1, UBE3A, UBE3D, UCHL1, UCK2, ULK1, UNC13A, UNC13C, UNC79, UNC80, UNCX, USP25, USP46, USP49, USP9Y, UXS1, VANGL2, VAT1L, VAV2, VAV3, VEZT, VOPP1, VPS9D1, VSTM2L, VWC2, WASF1, WDHD1, WDR12, WDR17, WNK2, WNK3, WNT5B, WSCD2, XKR4, XKR7, XPR1, YPEL1, ZBTB16, ZBTB7C, ZC3H12B, ZC3H12C, ZC4H2, ZDHHC11, ZEB1, ZFHX3, ZHX3, ZIC4, ZMIZ1, ZMYND8, ZNF124, ZNF195, ZNF226, ZNF254, ZNF280D, ZNF292, ZNF33B, ZNF362, ZNF423, ZNF433, ZNF439, ZNF483, ZNF532, ZNF536, ZNF552, ZNF608, ZNF610, ZNF618, ZNF66, ZNF675, ZNF69, ZNF704, ZNF711, ZNF737, ZNF738, ZNF793, ZNF804A, ZNF804B, ZNF821, ZNF827, ZNRF3, ZPBP, ZSCAN2, ZSCAN26, ZSCAN9, ZSWIM5, ZSWIM6
